Source: Rummagene, which extracts columns of genes from supplementary tables. Genes are given as human symbols even where the study used another organism, and not in the table's order.

Genes (269): ABCC3 ABHD2 ABRACL ACTB ACTN1 ACTN4 ACTR3 ACYP2 ANXA1 ANXA3 AP1AR APBB2 APIP ARF4 ATP5PD AZIN1 B4GALT1 BBIP1 BLZF1 BTBD2 BTG1 C3orf38 CAMSAP1 CBR4 CCDC174 CCDC47 CCN2 CD164 CD2BP2 CDCA7L CDH3 CDK7 CENPV CFAP36 CHCHD5 CHMP5 CIZ1 COG1 COG3 COG4 COPS7A CORO1C CSGALNACT1 CSNK1D CWF19L2 DAPK3 DCTN5 DCUN1D5 DDOST DDX21 DDX27 DGUOK DYNC1I2 EDN1 EEA1 EGR1 EGR2 EGR3 EIF1AD EIF2B2 ENAH EPPK1 ERMP1 ERRFI1 ETS2 FBXO38 FCF1 FHOD3 FIBIN FLNA FLNB FOXP4 GARRE1 GATAD1 GEN1 GGA1 GIN1 GLYCTK GPATCH4 HELQ HEXIM1 HIF1A HINT3 HOMER1 IFNGR2 IGFBP7 ING2 ING4 INPP4B IQGAP1 ITPRIP JUN KCNK1 KCTD20 KHDC4 KIAA2013 KIFC1 KLF12 KLHL20 KLHL28 LAMB3 LENG8 LIMA1 LITAF LPGAT1 LRP10 MAGED1 MAGOH MAML2 MAP3K14 MAP3K7 MCL1 MDH2 MDM4 MEAK7 MED11 MED17 MED18 MED8 METTL14 METTL18 METTL25B MEX3C MIA3 MICALL1 MLEC MOB3C MON1B MPZL3 MRPS12 MRPS14 MRPS18B MRPS21 MSN MTARC2 MTCL2 MTMR4 MTR MUS81 MYO5C MYOF MYSM1 NAGK NCSTN NDUFA13 NDUFC1 NEK6 NELFE NGDN NGRN NLK NSMCE1 NSUN2 NUCB2 OGFOD2 OSGIN2 PAIP2 PAPLN PDCD11 PDE4DIP PDGFC PDLIM5 PEX39 PFN1 PHF23 PHF5A PIGB PIK3R1 PLEKHA2 PLXDC2 PMF1 POGZ POLR2K PPARGC1A PPIF PPME1 PPP4R2 PRKCSH PTER PTGS2 PYGB PYM1 RACK1 RBM8A RFC4 RIN3 RIPK2 RNF216 RORC RPL7L1 RPS19 RPS19BP1 RSPH3 RSU1 SAP30BP SCAND1 SCNM1 SCYL3 SDCBP2 SERTAD1 SHC1 SLC39A9 SLC44A3 SLC7A1 SMNDC1 SMYD2 SND1 SNRPC SNX19 SORL1 SRF SRSF5 SRSF8 ST3GAL4 STEEP1 STK38L SYF2 TADA3 TAF1A TBX3 TCP1 TEX261 THBS1 THG1L THRB TIPRL TK2 TMBIM6 TMEM184C TMEM67 TMTC4 TMX1 TNFAIP3 TNK2 TNKS2 TNPO3 TOMM40L TPCN1 TPD52L2 TPX2 TRA2B TRIM8 TSPAN3 TSSC4 UBE2V1 UBLCP1 UFC1 ULK4 USE1 UTP3 WDR5B WNK1 WWTR1 XRCC4 XRCC5 YWHAZ ZBTB4 ZBTB7B ZC3H13 ZMPSTE24 ZMYND8 ZNF175 ZNF184 ZNF197 ZNF408 ZNF490 ZNF562 ZNF585A ZSCAN9
Column: pgen.1002694.s019.xlsx-Data-Gene_name
Caption: show distinct patterns of responses to these different treatments (Figure 4A, 4B; Figure S9; **Table S3**)  Z-transformed mRNA expression data for clustering analysis. The mRNA expression changes for genes associated with ELK1-bound regions that show a significant response to siELK1 and/or EGF treatment are shown as z-transformed data for each of four different experimental conditions, i.e. plus/minus siELK1 treatment, plus/minus EGF treatment for 30 mins. This data was used for generating the k-means clustering of expression levels shown in Figure 4A.(XLSX)  Click here for additional data file

Genes (482): AARSD1 ABCC12 ABCC3 ABHD2 ABRACL ACAA1 ACSL1 ACTB ACTN1 ACTN4 ACTR3 ACYP2 ADARB1 ANKRD42 ANXA1 ANXA3 ANXA5 AP1AR APBB2 APIP ARC ARF4 ATP5PD AZIN1 B3GNT6 B4GALT1 BATF2 BBIP1 BCAR1 BCL2L14 BEND5 BLM BLZF1 BRINP2 BTBD2 BTG1 C10orf90 C12orf57 C14orf119 C1orf21 C3orf38 C6orf89 CAAP1 CADM2 CALR3 CAMK1G CAMSAP1 CAP1 CAPN2 CAPN8 CBR4 CCBE1 CCDC174 CCDC47 CCL21 CCN2 CCN4 CD164 CD2BP2 CDC42EP3 CDCA7L CDH23 CDH3 CDK7 CELF3 CENPV CFAP126 CFAP36 CFAP57 CHCHD5 CHGB CHMP5 CIZ1 CMTM3 CNTNAP4 COG1 COG3 COG4 COL23A1 COPS7A COQ2 CORO1C COX6A1 COX7A2 CSGALNACT1 CSNK1D CTNNB1 CTNNBIP1 CTU1 CWF19L2 DAPK3 DCHS2 DCLK2 DCSTAMP DCTN5 DCUN1D5 DDOST DDX21 DDX27 DGUOK DHRS7B DHX34 DIXDC1 DYNC1I2 EDN1 EEA1 EEF1B2 EGFL6 EGR1 EGR2 EGR3 EHHADH EIF1AD EIF2B2 EIF3H EIF3L EIF6 ELAC2 ELP5 ENAH EPB41 EPPK1 ERMP1 ERP27 ERRFI1 ETS2 FAM32A FANCM FBXO38 FBXO46 FCF1 FHOD3 FIBIN FLNA FLNB FOXP4 FRRS1 GABARAPL2 GARRE1 GATAD1 GEN1 GFOD1 GGA1 GIN1 GIPC2 GLYCTK GNGT2 GPATCH4 GRK2 GRPEL2 HARS2 HAS2 HELQ HEXIM1 HIF1A HINT3 HOMER1 IFNGR2 IGFBP7 IL12A IL24 ING2 ING4 INPP4B IPO4 IQGAP1 IRF3 ITGAV ITPRIP JADE1 JUN KCNJ16 KCNK1 KCNK9 KCTD10 KCTD16 KCTD20 KDM3A KHDC4 KIAA2013 KIF26B KIFC1 KLF12 KLHL20 KLHL28 KLHL38 KXD1 LAMB3 LARS2 LCP2 LENG8 LHFPL7 LIMA1 LITAF LNX1 LPGAT1 LRP10 LRP3 MAGED1 MAGOH MAML2 MAP10 MAP3K14 MAP3K7 MBOAT7 MCL1 MDH2 MDM4 MEAK7 MED11 MED17 MED18 MED8 MED9 MEGF8 MEIS1 METTL14 METTL18 METTL25B MEX3B MEX3C MIA3 MICAL2 MICALL1 MINDY3 MIOS MLEC MMADHC MOB3C MON1B MPDU1 MPZL3 MRPS12 MRPS14 MRPS18B MRPS21 MRPS23 MSN MSRB3 MTARC2 MTCL2 MTMR4 MTR MUS81 MVB12A MYL12A MYL6 MYO5C MYOF MYSM1 NAGK NCSTN NDUFA13 NDUFAF1 NDUFC1 NDUFS5 NEK6 NELFE NES NFATC2 NGDN NGRN NLK NR1H2 NSMCE1 NSUN2 NT5DC3 NTSR1 NUCB2 NUDT5 ODAD4 ODC1 OFD1 OGFOD2 OSGEPL1 OSGIN2 OTC OTOR P3H1 PAIP2 PAPLN PCDH15 PCGF1 PDCD11 PDE4DIP PDGFC PDLIM4 PDLIM5 PELI2 PEX39 PFDN1 PFN1 PGM3 PHF23 PHF5A PHLDB1 PHLPP1 PIGB PIK3R1 PKIA PLB1 PLEKHA2 PLEKHG2 PLEKHG3 PLOD1 PLOD3 PLXDC2 PMF1 POGZ POLR2K PPA1 PPARGC1A PPIF PPME1 PPP4R2 PRKCSH PRPF18 PSMD8 PTER PTGS2 PTPRC PYGB PYM1 RAB11B RACK1 RAPGEF6 RARB RBBP8NL RBM8A RFC4 RGS4 RIMOC1 RIN3 RIPK2 RNF144A RNF167 RNF216 RNGTT RORB RORC RPL19 RPL24 RPL26 RPL30 RPL32 RPL6 RPL7L1 RPS18 RPS19 RPS19BP1 RPS27A RPS6 RSPH3 RSPO2 RSU1 SAP30BP SCAND1 SCNM1 SCYL3 SDCBP2 SEC24C SEMA3E SERTAD1 SF3B6 SHC1 SLC25A32 SLC27A6 SLC35A4 SLC39A9 SLC44A3 SLC7A1 SMARCAD1 SMNDC1 SMYD2 SND1 SNRPC SNX18 SNX19 SORL1 SRF SRSF5 SRSF8 SST ST3GAL4 STEEP1 STK10 STK38L STUM SYF2 SYT2 TADA3 TAF1A TARS1 TBCE TBX15 TBX3 TCF7 TCIM TCP1 TEDC1 TEX261 TFAP4 THBS1 THG1L THRB TIPRL TK2 TLE6 TMBIM6 TMEM184C TMEM67 TMTC4 TMX1 TNFAIP3 TNFSF18 TNK2 TNKS2 TNPO3 TNR TNXB TOMM40L TOP3A TP53RK TPCN1 TPD52L2 TPRKB TPX2 TRA2B TRAPPC6B TRAPPC9 TRIM8 TRMT112 TSPAN3 TSPAN6 TSSC4 TTC1 TUFT1 UBE2V1 UBLCP1 UFC1 ULK4 UQCRH USE1 USF1 UTP3 VDAC3 WDR5B WNK1 WRAP53 WWTR1 XAB2 XRCC4 XRCC5 YBX1 YWHAZ ZBTB4 ZBTB7B ZC3H13 ZFP57 ZIC5 ZKSCAN3 ZMPSTE24 ZMYND8 ZNF12 ZNF175 ZNF184 ZNF197 ZNF230 ZNF408 ZNF490 ZNF516 ZNF543 ZNF548 ZNF562 ZNF585A ZNF585B ZNF679 ZNF684 ZNF696 ZNF780A ZSCAN16 ZSCAN9
Column: pgen.1002694.s018.xlsx-high_confidence-Gene_Name
Caption: were identified in two independent experiments (FDR<10), and denoted as a “high confidence” dataset (**Table S2**)  ChIP-seq analysis of ELK1 binding regions in MCF10A cells. Data are shown for (A) high confidence binding regions which have a FDR<10% and appear in two independent experiments and (B) lower confidence binding regions which have a FDR<10% but appear in only one experiment. Genomic coordinates, summits, tag numbers and significance values are shown for each region from the experiment (repeat 2) which gave peaks with more stringent P-values.(XLSX)  Click here for additional data file

Genes (394): ABI1 ABT1 ACHE ACOT11 ACOT8 ACTL7B ACTN1 ADAMTS20 ADCY9 ADM AJAP1 ALG9 ALKBH5 ANGPTL2 ANKRD46 ANXA2 AP1M1 APMAP APTX ARFIP1 ARHGAP12 ARHGEF1 ARL6 ATAD2B ATF7IP ATG14 ATM ATP23 ATP2B4 B3GAT3 B4GALT1 BABAM1 BACH2 BAG6 BBS4 BEND5 BLNK BOD1L1 BPGM BTD BUD31 C19orf25 C6orf52 CA12 CAB39 CACYBP CASZ1 CBLB CCDC126 CCDC190 CCDC3 CD44 CD93 CDCA7 CDH18 CDH22 CDKL3 CEBPB CELSR3 CERS5 CFAP61 CGGBP1 CHAC2 CHORDC1 CHUK CHURC1 CIMIP4 CLPX CMC1 CNNM4 COPB2 COPG1 COPRS COQ10B COX10 COX14 COX20 CPD CSNK2B CTDSP1 CTTNBP2NL CUL2 CXCL8 CYFIP1 CYP24A1 CYRIB DAD1 DCLK2 DCP1B DDI1 DDX60L DNAAF5 DNAJB6 DNAJB9 DOCK2 DPF3 DTX1 DUSP5 DYNC2LI1 EFNB2 EIF2A EMC4 EME1 EMG1 EPB41L4B F11R FAM133B FAM168B FAM3A FASN FBXO15 FBXO3 FBXO7 FBXW10B FCAMR FDPS FGF14 FOXJ2 FOXO3 GALC GATAD2A GFRA1 GLS GOLGA7 GON4L GPATCH11 GPM6A GPR142 GPR157 GPR39 GRWD1 H2BC12 HAS3 HAT1 HDAC11 HIKESHI HNRNPL HPS1 HYPK IER2 IER3IP1 IL15 INAVA INO80D IRF2BPL IRS1 ISY1 ISYNA1 ITGB1BP1 IYD JAG1 JARID2 JUNB KCNB1 KCNN1 KDM5C KIF26B KLF6 KLHDC4 KRT81 KRTAP5-1 KYAT1 LDAH LDLR LRRC1 LRRC17 LRRC8B LSM8 LYRM7 MAD2L1BP MAFB MAK16 MAML1 MAN1A2 MAN2C1 MAP3K13 MAPK4 MAPRE3 MATN1 MED13L MED19 MED29 MET MFN1 MICAL2 MORC3 MOSPD3 MROH6 MRPL10 MRPL24 MRPL54 MRPS22 MRPS23 MSX2 MTFR2 MTRF1L MTURN MUL1 MX1 MYO10 MYRIP MZF1 NEDD4 NEUROG3 NGFR NICN1 NIF3L1 NINJ1 NIP7 NPAS2 NPPB NR2C1 NR3C2 NRCAM NRP2 NRSN1 NUDT21 NUDT5 NUP35 ODF2 OGG1 OLFM1 ORC4 ORM1 OXR1 PANK3 PARN PARP1 PARP3 PAXIP1 PCM1 PER2 PERP PGBD4 PIH1D1 PIK3C2A PLCD3 PLD5 PLEKHG6 PLP2 PLXNB2 PMS2 PNN POLQ PPIL1 PPL PPP1R2C PPP2R1A PRICKLE2 PRL PRSS22 PSMB1 PSMB3 PSMB4 PSMC5 PSME4 PTBP2 PTN PTPA PTPN3 PTRHD1 RAB11A RAB40AL RAB43 RAD50 RAMAC RBM22 RBP2 RGMA RGS7 RND3 RNF181 RNF20 RPF2 RPL27 RPL27A RPL34 RPL37 RPL37A RPP25L RPRML RPS14 RPS6KA4 RRAS2 RTN2 RWDD2B SCO1 SDF2 SEC14L1 SERPINE1 SERPINH1 SF3A3 SFI1 SIGLEC15 SIX3 SLC13A4 SLC25A18 SLC25A46 SLC2A10 SLC35A5 SLC38A10 SLC4A7 SLCO4A1 SNIP1 SNRPB2 SNRPE SNRPG SNX31 SOWAHB SPG11 SRFBP1 SRSF4 SSBP1 STAC2 STK11IP STPG2 SUN2 SV2B SYF2 SYT5 TACC1 TAF7 TBC1D17 TBC1D22A TCF12 TFCP2L1 TGFA THAP5 THUMPD3 TIMM10 TIMP2 TLCD5 TLE4 TM9SF2 TMCC3 TMCO5A TMEM128 TMEM250 TMEM44 TMPPE TMX1 TRIM15 TRMT13 TSG101 TSLIG1 TSPAN9 TSR1 TTC32 TTC7B U2AF2 UBALD1 UBL7 UBOX5 UBTD2 UBXN2B UBXN8 UFM1 UGT1A1 UQCRFS1 USP36 UTP18 UTP25 UVRAG VGLL3 VMP1 VPS33B VPS41 WAC WDR55 YIPF6 YKT6 ZDHHC14 ZFHX3 ZFP36L2 ZFYVE16 ZNF121 ZNF184 ZNF214 ZNF226 ZNF227 ZNF384 ZNF394 ZNF45 ZNF557 ZNF586 ZNF599 ZNF791 ZNF839 ZNF84 ZNRF4 ZRANB2 ZSCAN22 ZSCAN32 ZSWIM7
Column: pgen.1002694.s018.xlsx-low_confidence-Gene_Name

Genes (201): ADM ADRB2 ANKRD37 AREG ARK2C ATF3 ATRX B3GNT5 B4GALT1 BCL10 BHLHE40 BMP2 BTG2 CCDC186 CCL20 CCN1 CCN2 CCNL1 CDC42BPA CEBPD CEP57 CHD4 CHMP1B CLDN4 CPEB2 CPEB4 CREBRF CXCL2 CXCL3 CXCL8 DEFB106A DEFB106B DNAJB9 DUSP1 DUSP2 DUSP4 DUSP5 DUSP6 EDN1 EGR1 EGR2 EGR3 EGR4 EIF1 EIF4A1 EIF5 ELF1 EMP1 EPRS1 ERRFI1 EZR F3 FAM114A1 FERMT1 FOS FOSB FOSL1 FOXQ1 FUBP1 FYB1 G2E3 GADD45A GADD45B GNAI2 GPATCH4 HADHA HBEGF HECTD1 HES1 HIP1 HSP90B1 IER2 IER3 IFI16 IL1A IL1B IL6ST ILF3 ING1 IQGAP1 IRF2BP2 IRS2 ITPRID2 JAG1 JUN JUNB JUND KLF10 KLF13 KLF2 KLF4 KLF6 KPNA5 KRT6B LCE3D LCORL MAFF MAP3K8 MAP4 MATR3 MBP MCL1 MGST1 MOSMO MRPL4 MYC NAA15 NACA NAMPT NCOA7 NFE2L2 NFIC NFKBIZ NR4A1 NR4A2 PARD6B PDK4 PHC3 PHLDA1 PHLDA2 PLK2 PMAIP1 PPP1R15A PPP1R3B PRDM1 PRDM2 PRPF6 PTGER4 PTGS2 PTP4A1 RACK1 RAD21 RAP2B RBBP6 RBM25 RBM39 RBM48 RBM8A RGS2 RHOB RND3 RSRC1 S100A10 S100A6 SERTAD1 SF3B1 SFRP1 SGK1 SIK1 SINHCAF SLAIN2 SLC20A1 SLC38A1 SLFN5 SMARCC1 SMC3 SOCS1 SOCS3 SON SOWAHC SP110 SPEN SPIDR SPRR2B SPRY2 SRRM2 TGIF1 THBD THBS1 THRAP3 TIMP3 TMEM80 TNFAIP3 TOB1 TOP1 TPR TRIB1 TSC22D1 TYMP UBN1 UBXN4 UFM1 UHMK1 VMP1 WASF2 WASHC4 WDR1 YOD1 YTHDC2 ZBTB38 ZEB2 ZFAND5 ZFP36 ZFP36L1 ZFP36L2 ZFP91 ZNF107 ZNF281 ZNF678 ZNF680 ZNF91
Column: pgen.1002694.s017.xlsx-microarrays_all-t_30_vs_t_0_siGAPDH
Caption: roughly equal numbers of genes were up- and down-regulated in each case (Figure 1C; **Table S1**)  Microarray analysis of gene expression changes upon EGF treatment and/or depletion of ELK1 in MCF10A cells. Data are shown for (A) all the genes which show significant changes in expression upon EGF treatment and/or depletion of ELK1 and (B) genes which show significant changes in expression upon EGF treatment and/or depletion of ELK1 and are also associated with ELK1 binding regions. Only probesets with Q values lower than 0.1 and P values lower than 0.05 were retained, and only one probeset per gene was considered, see Materials and Methods for details.(XLSX)  Click here for additional data file

Genes (196): ADM ADRB2 ANKRD37 AREG ARK2C ATF3 ATRX B3GNT5 B4GALT1 BCL10 BHLHE40 BMP2 BTG2 CCDC186 CCL20 CCN1 CCN2 CCNL1 CDC42BPA CEBPD CEP57 CHD4 CHMP1B CLDN4 CPEB2 CPEB4 CREBRF CXCL2 CXCL3 CXCL8 DNAJB9 DUSP1 DUSP2 DUSP4 DUSP5 DUSP6 EDN1 EGR1 EGR2 EGR3 EGR4 EIF1 EIF4A1 EIF5 ELF1 EMP1 EPRS1 ERRFI1 EZR F3 FAM114A1 FERMT1 FOS FOSB FOSL1 FOXQ1 FUBP1 FYB1 G2E3 GADD45A GADD45B GNAI2 GPATCH4 HADHA HBEGF HECTD1 HES1 HIP1 HSP90B1 IER2 IER3 IFI16 IL1A IL1B IL6ST ILF3 ING1 IQGAP1 IRF2BP2 IRS2 ITPRID2 JAG1 JUN JUNB JUND KLF10 KLF13 KLF2 KLF4 KLF6 KPNA5 KRT6B LCE3D LCORL MAFF MAP3K8 MAP4 MATR3 MBP MCL1 MGST1 MOSMO MRPL4 MYC NAA15 NAMPT NCOA7 NFE2L2 NFIC NFKBIZ NR4A1 NR4A2 PARD6B PDK4 PHC3 PHLDA1 PHLDA2 PLK2 PMAIP1 PPP1R15A PPP1R3B PRDM1 PRDM2 PRPF6 PTGER4 PTGS2 PTP4A1 RACK1 RAD21 RAP2B RBBP6 RBM25 RBM48 RBM8A RGS2 RHOB RND3 RSRC1 S100A10 S100A6 SERTAD1 SF3B1 SFRP1 SGK1 SIK1 SLAIN2 SLC20A1 SLC38A1 SLFN5 SMARCC1 SMC3 SOCS1 SOCS3 SON SOWAHC SP110 SPEN SPIDR SPRR2B SPRY2 SRRM2 TGIF1 THBD THBS1 THRAP3 TIMP3 TMEM80 TNFAIP3 TOB1 TOP1 TPR TRIB1 TSC22D1 TYMP UBN1 UBXN4 UFM1 UHMK1 VMP1 WASF2 WASHC4 WDR1 YOD1 YTHDC2 ZBTB38 ZEB2 ZFAND5 ZFP36 ZFP36L1 ZFP36L2 ZFP91 ZNF107 ZNF281 ZNF678 ZNF680 ZNF91
Column: pgen.1002694.s017.xlsx-microarrays_all-Unnamed_26

Genes (90): ADM ADRB2 AREG ATF3 B4GALT1 BAMBI BTG2 CCL20 CCN1 CCN2 CCNL1 CXCL2 CXCL3 CXCL8 DUSP1 DUSP2 DUSP4 DUSP5 DUSP6 EDN1 EGR1 EGR2 EGR3 EGR4 EIF1 EIF4A1 EMP1 F3 FOS FOSB FOSL1 FOXC1 FOXQ1 GADD45A GADD45B HAS3 HES1 IER2 IER3 IL1A IL1B JUN JUNB KLF10 KLF2 KLF6 MCL1 MXD1 MYC NAMPT NCOA7 NFKBIZ NR4A1 NR4A2 PHLDA1 PHLDA2 PLK2 PLK3 PMAIP1 PPP1R3B PRDM1 PTGER4 PTGS2 PTP4A1 RAP2B RASA2 RGS2 RHOB S100A10 S100A6 SIK1 SLC20A1 SOCS1 SOCS3 SOWAHC SPIDR SPRY2 TGIF1 THBS1 TNFAIP3 TOB1 TRIB1 TSC22D1 VMP1 WDR1 ZC3H12A ZFP36 ZFP36L1 ZNF107 ZNF281
Column: pgen.1002694.s017.xlsx-microarrays_all-t_30_vs_t_0_siELK1; pgen.1002694.s017.xlsx-microarrays_all-Unnamed_38

Genes (242): ABCC3 ABHD2 ABRACL ACTB ACTN1 ACTN4 ACTR3 ACYP2 ANXA1 ANXA3 AP1AR APBB2 APIP ARF4 ATP5PD AZIN1 BBIP1 BLZF1 BTBD2 BTG1 C3orf38 CAMSAP1 CCDC174 CCDC47 CCN2 CD164 CDCA7L CDH3 CDK7 CENPV CHCHD5 CHMP5 CIZ1 COG1 COG3 COG4 COPS7A CORO1C CSGALNACT1 CSNK1D DAPK3 DCTN5 DCUN1D5 DDOST DDX21 DDX27 DGUOK DYNC1I2 EDN1 EEA1 EGR1 EGR2 EIF1AD EIF2B2 ENAH EPPK1 ERMP1 ERRFI1 ETS2 FBXO38 FCF1 FHOD3 FIBIN FLNA FLNB FOXP4 GARRE1 GATAD1 GEN1 GGA1 GIN1 GPATCH4 HELQ HEXIM1 HIF1A HINT3 HOMER1 IFNGR2 IGFBP7 ING2 ING4 INPP4B IQGAP1 ITPRIP KCNK1 KCTD20 KHDC4 KIAA2013 KIFC1 KLHL20 KLHL28 LAMB3 LENG8 LIMA1 LITAF LPGAT1 LRP10 MAGOH MAML2 MAP3K14 MAP3K7 MCL1 MDH2 MDM4 MEAK7 MED11 MED17 MED18 MED8 METTL14 METTL18 METTL25B MEX3C MIA3 MICALL1 MLEC MOB3C MON1B MPZL3 MRPS12 MRPS14 MRPS18B MSN MTARC2 MTCL2 MTMR4 MTR MUS81 MYO5C MYOF MYSM1 NCSTN NDUFA13 NDUFC1 NEK6 NGRN NLK NSMCE1 NSUN2 NUCB2 OGFOD2 OSGIN2 PAIP2 PAPLN PDE4DIP PDGFC PDLIM5 PEX39 PFN1 PHF23 PHF5A PIGB PIK3R1 PLEKHA2 PLXDC2 PMF1 POGZ PPARGC1A PPIF PPME1 PPP4R2 PRKCSH PTGS2 PYGB PYM1 RACK1 RFC4 RIN3 RIPK2 RNF216 RPL7L1 RPS19 RPS19BP1 RSPH3 RSU1 SAP30BP SCNM1 SCYL3 SDCBP2 SERTAD1 SHC1 SLC39A9 SLC44A3 SLC7A1 SMNDC1 SMYD2 SNX19 SRF SRSF5 SRSF8 ST3GAL4 STEEP1 STK38L SYF2 TADA3 TAF1A TBX3 TCP1 TEX261 THG1L THRB TIPRL TK2 TMBIM6 TMEM184C TMEM67 TMTC4 TMX1 TNFAIP3 TNKS2 TNPO3 TOMM40L TPCN1 TPD52L2 TPX2 TRA2B TRIM8 TSPAN3 UBE2V1 UBLCP1 UFC1 ULK4 USE1 UTP3 WDR5B WWTR1 XRCC4 XRCC5 YWHAZ ZBTB4 ZBTB7B ZC3H13 ZMPSTE24 ZMYND8 ZNF175 ZNF184 ZNF197 ZNF408 ZNF490 ZNF562 ZNF585A ZSCAN9
Column: pgen.1002694.s017.xlsx-microarrays_CS-siELK1_vs_siGAPDH_t_0

Genes (241): ABCC3 ABHD2 ABRACL ACTB ACTN1 ACTN4 ACTR3 ACYP2 ANXA1 ANXA3 AP1AR APBB2 APIP ARF4 ATP5PD AZIN1 BBIP1 BLZF1 BTBD2 BTG1 C3orf38 CAMSAP1 CCDC174 CCDC47 CCN2 CD164 CDCA7L CDH3 CDK7 CENPV CHCHD5 CHMP5 CIZ1 COG1 COG3 COG4 COPS7A CORO1C CSGALNACT1 CSNK1D DAPK3 DCTN5 DCUN1D5 DDOST DDX21 DDX27 DGUOK DYNC1I2 EDN1 EEA1 EGR1 EGR2 EIF1AD EIF2B2 ENAH EPPK1 ERMP1 ERRFI1 ETS2 FBXO38 FCF1 FHOD3 FIBIN FLNA FLNB FOXP4 GARRE1 GATAD1 GEN1 GGA1 GIN1 GPATCH4 HELQ HEXIM1 HIF1A HINT3 HOMER1 IFNGR2 IGFBP7 ING2 ING4 INPP4B IQGAP1 ITPRIP KCNK1 KCTD20 KHDC4 KIAA2013 KIFC1 KLHL20 KLHL28 LAMB3 LENG8 LIMA1 LITAF LPGAT1 LRP10 MAGOH MAML2 MAP3K14 MAP3K7 MCL1 MDH2 MDM4 MEAK7 MED11 MED17 MED18 MED8 METTL14 METTL18 METTL25B MEX3C MIA3 MICALL1 MLEC MOB3C MON1B MPZL3 MRPS12 MRPS14 MRPS18B MSN MTARC2 MTCL2 MTMR4 MTR MUS81 MYO5C MYOF MYSM1 NCSTN NDUFA13 NDUFC1 NEK6 NGRN NLK NSMCE1 NSUN2 NUCB2 OGFOD2 OSGIN2 PAIP2 PAPLN PDE4DIP PDGFC PDLIM5 PEX39 PFN1 PHF23 PHF5A PIGB PIK3R1 PLEKHA2 PLXDC2 PMF1 POGZ PPARGC1A PPIF PPME1 PPP4R2 PRKCSH PTGS2 PYGB PYM1 RACK1 RFC4 RIN3 RIPK2 RNF216 RPL7L1 RPS19 RPS19BP1 RSPH3 RSU1 SAP30BP SCNM1 SCYL3 SDCBP2 SERTAD1 SHC1 SLC39A9 SLC44A3 SLC7A1 SMNDC1 SMYD2 SNX19 SRF SRSF5 SRSF8 ST3GAL4 STEEP1 STK38L SYF2 TADA3 TAF1A TBX3 TCP1 TEX261 THG1L THRB TIPRL TK2 TMBIM6 TMEM184C TMEM67 TMTC4 TMX1 TNFAIP3 TNKS2 TNPO3 TOMM40L TPCN1 TPD52L2 TPX2 TRA2B TRIM8 TSPAN3 UBLCP1 UFC1 ULK4 USE1 UTP3 WDR5B WWTR1 XRCC4 XRCC5 YWHAZ ZBTB4 ZBTB7B ZC3H13 ZMPSTE24 ZMYND8 ZNF175 ZNF184 ZNF197 ZNF408 ZNF490 ZNF562 ZNF585A ZSCAN9
Column: pgen.1002694.s017.xlsx-microarrays_CS-Unnamed_2

Genes (219): ABCC3 ABHD2 ABRACL ACTB ACTR3 ACYP2 ANXA1 ANXA3 AP1AR APBB2 APIP ARF4 BBIP1 BLZF1 BTG1 C3orf38 CBR4 CCDC174 CCDC47 CCN2 CD164 CD2BP2 CDCA7L CDH3 CENPV CFAP36 CHCHD5 CIZ1 COG1 COG3 COPS7A CORO1C CSGALNACT1 CSNK1D CWF19L2 DCTN5 DCUN1D5 DDOST DDX21 DDX27 DYNC1I2 EDN1 EEA1 EGR1 EGR2 EGR3 EIF1AD ENAH ERMP1 ERRFI1 ETS2 FBXO38 FCF1 FHOD3 FIBIN FLNA FLNB FOXP4 GARRE1 GATAD1 GEN1 GGA1 GIN1 GLYCTK GPATCH4 HELQ HEXIM1 HIF1A HINT3 HOMER1 IFNGR2 IGFBP7 IQGAP1 ITPRIP KCNK1 KCTD20 KIAA2013 KLF12 KLHL28 LAMB3 LIMA1 LITAF LRP10 MAGED1 MAML2 MAP3K7 MDH2 MDM4 MEAK7 MED11 MED8 METTL14 METTL18 METTL25B MEX3C MIA3 MICALL1 MLEC MON1B MPZL3 MRPS12 MRPS14 MRPS18B MRPS21 MSN MTARC2 MTMR4 MTR MUS81 MYO5C MYOF MYSM1 NAGK NCSTN NDUFA13 NDUFC1 NEK6 NELFE NGDN NGRN NLK NSMCE1 NSUN2 OSGIN2 PAIP2 PAPLN PDCD11 PDE4DIP PDGFC PHF23 PHF5A PIGB PIK3R1 PLEKHA2 PLXDC2 PMF1 POGZ POLR2K PPARGC1A PPIF PPME1 PRKCSH PTER PTGS2 PYGB PYM1 RACK1 RBM8A RFC4 RIN3 RIPK2 RORC RPS19 RPS19BP1 RSPH3 SAP30BP SCAND1 SCNM1 SCYL3 SERTAD1 SHC1 SLC44A3 SLC7A1 SMNDC1 SMYD2 SND1 SNRPC SNX19 SORL1 SRSF8 ST3GAL4 STEEP1 STK38L SYF2 TADA3 TBX3 TCP1 TEX261 THG1L THRB TIPRL TK2 TMBIM6 TMEM184C TMTC4 TMX1 TNFAIP3 TNK2 TNKS2 TNPO3 TOMM40L TPD52L2 TRA2B TRIM8 TSPAN3 TSSC4 UFC1 ULK4 USE1 UTP3 WDR5B WNK1 WWTR1 XRCC4 XRCC5 YWHAZ ZBTB4 ZBTB7B ZC3H13 ZMPSTE24 ZMYND8 ZNF175 ZNF184 ZNF197 ZNF408 ZNF490 ZNF562 ZNF585A ZSCAN9
Column: pgen.1002694.s017.xlsx-microarrays_CS-siELK1_vs_siGAPDH_t_30

Genes (218): ABCC3 ABHD2 ABRACL ACTB ACTR3 ACYP2 ANXA1 ANXA3 AP1AR APBB2 APIP ARF4 BBIP1 BLZF1 BTG1 C3orf38 CBR4 CCDC174 CCDC47 CCN2 CD164 CD2BP2 CDCA7L CDH3 CENPV CFAP36 CHCHD5 CIZ1 COG1 COG3 COPS7A CORO1C CSGALNACT1 CSNK1D CWF19L2 DCTN5 DCUN1D5 DDOST DDX21 DDX27 DYNC1I2 EDN1 EEA1 EGR1 EGR2 EGR3 EIF1AD ENAH ERMP1 ERRFI1 ETS2 FBXO38 FHOD3 FIBIN FLNA FLNB FOXP4 GARRE1 GATAD1 GEN1 GGA1 GIN1 GLYCTK GPATCH4 HELQ HEXIM1 HIF1A HINT3 HOMER1 IFNGR2 IGFBP7 IQGAP1 ITPRIP KCNK1 KCTD20 KIAA2013 KLF12 KLHL28 LAMB3 LIMA1 LITAF LRP10 MAGED1 MAML2 MAP3K7 MDH2 MDM4 MEAK7 MED11 MED8 METTL14 METTL18 METTL25B MEX3C MIA3 MICALL1 MLEC MON1B MPZL3 MRPS12 MRPS14 MRPS18B MRPS21 MSN MTARC2 MTMR4 MTR MUS81 MYO5C MYOF MYSM1 NAGK NCSTN NDUFA13 NDUFC1 NEK6 NELFE NGDN NGRN NLK NSMCE1 NSUN2 OSGIN2 PAIP2 PAPLN PDCD11 PDE4DIP PDGFC PHF23 PHF5A PIGB PIK3R1 PLEKHA2 PLXDC2 PMF1 POGZ POLR2K PPARGC1A PPIF PPME1 PRKCSH PTER PTGS2 PYGB PYM1 RACK1 RBM8A RFC4 RIN3 RIPK2 RORC RPS19 RPS19BP1 RSPH3 SAP30BP SCAND1 SCNM1 SCYL3 SERTAD1 SHC1 SLC44A3 SLC7A1 SMNDC1 SMYD2 SND1 SNRPC SNX19 SORL1 SRSF8 ST3GAL4 STEEP1 STK38L SYF2 TADA3 TBX3 TCP1 TEX261 THG1L THRB TIPRL TK2 TMBIM6 TMEM184C TMTC4 TMX1 TNFAIP3 TNK2 TNKS2 TNPO3 TOMM40L TPD52L2 TRA2B TRIM8 TSPAN3 TSSC4 UFC1 ULK4 USE1 UTP3 WDR5B WNK1 WWTR1 XRCC4 XRCC5 YWHAZ ZBTB4 ZBTB7B ZC3H13 ZMPSTE24 ZMYND8 ZNF175 ZNF184 ZNF197 ZNF408 ZNF490 ZNF562 ZNF585A ZSCAN9
Column: pgen.1002694.s017.xlsx-microarrays_CS-Unnamed_14

Genes (17): B4GALT1 CCN2 EDN1 EGR1 EGR2 EGR3 ERRFI1 GPATCH4 IQGAP1 JUN MCL1 PTGS2 RACK1 RBM8A SERTAD1 THBS1 TNFAIP3
Column: pgen.1002694.s017.xlsx-microarrays_CS-t_30_vs_t_0_siGAPDH; pgen.1002694.s017.xlsx-microarrays_CS-Unnamed_26

Genes (11): B4GALT1 CCN2 EDN1 EGR1 EGR2 EGR3 JUN MCL1 PTGS2 THBS1 TNFAIP3
Column: pgen.1002694.s017.xlsx-microarrays_CS-t_30_vs_t_0_siELK1; pgen.1002694.s017.xlsx-microarrays_CS-Unnamed_38

Paper: PMC3349735
